Gene lists read by software from the paper's tables and supplementary files (Rummagene). Names were converted to human gene symbols, whatever the organism studied; row order is not kept.

Genes (11): NEK9, VSX2, ABCD4, NPC2, SYNDIG1L, RPS6KL1, AREL1, LTBP2, DLST, VRTN, ISCA2
Column: Table_5.XLSX-Table_X1-Unnamed_6
Caption: Click here for additional data file

Genes (20): ABCD4, EIF2B2, PGF, YLPM1, NPC2, FOS, FCF1, ISCA2, NEK9, RPS6KL1, ZC2HC1C, SYNDIG1L, MLH3, AREL1, VRTN, LTBP2, VSX2, TMED10, PROX2, DLST
Column: Table_3.XLSX-Supplementary_Table_X2-Unnamed_1; Table_3.XLSX-Supplementary_Table_X6-Gene_Symbol
Caption: Click here for additional data file

Genes (7): RPS6KL1, YLPM1, ABCD4, LTBP2, NEK9, ZC2HC1C, AREL1
Column: Table_3.XLSX-Supplementary_Table_X3-Gene_Symbol
Caption: Click here for additional data file

Genes (16): FOS, TMED10, RPS6KL1, LTBP2, NEK9, DLST, PGF, MLH3, ABCD4, YLPM1, VRTN, NPC2, AREL1, SYNDIG1L, ZC2HC1C, VSX2
Column: Table_3.XLSX-Supplementary_Table_X4-Gene_Symbol
Caption: Click here for additional data file

Genes (13): LTBP2, DLST, EIF2B2, ZC2HC1C, TMED10, VSX2, RPS6KL1, NEK9, MLH3, SYNDIG1L, ABCD4, YLPM1, AREL1
Column: Table_3.XLSX-Supplementary_Table_X5-Gene_Symbol
Caption: Click here for additional data file

Genes (5): LTBP2, SYNDIG1L, PROX2, DLST, ABCD4
Column: Table_3.XLSX-Supplementary_Table_X7-Gene_Symbol
Caption: Click here for additional data file

Genes (7): ARL4C, UBE2G1, FRMD4A, VRTN, SMTNL2, ANKS6, EIF3E
Column: fgene-10-00272.nxml--Gene
Caption: QTL regions overlap between the three populations but a few QTL are breed specific (**Table 3**)  Genomic regions associated with NTE in LW, L, and D populationsnearestgeneVRTNFRMD4ASMTNL2ARL4CANKS6EIF3EUBE2G1

Paper: PMC6445065
